Paper: PMC7882098 (part 2 of 2)
Gene lists read by software from the paper's tables and supplementary files (Rummagene). Names were converted to human gene symbols, whatever the organism studied; row order is not kept.

Column: CTM2-11-e328-s008.xls-JMJD6KOVSJMJD6WT_log2FC1_Pvalue-Table_S4_Differentially_expressed_genes_between_JMJD6-WT_and_JMJD6-KO_cells
Caption: genes were upregulated and 1629 genes were downregulated upon JMJD6 ablation (Figure 5A; Table **S4**)  Supporting information  Click here for additional data file
Genes (2286): A2M, AADAT, AAMDC, AASDH, ABCA1, ABCA4, ABCA5, ABCA8, ABCC10, ABCC11, ABCC2, ABCC6, ABHD10, ABHD11, ABHD18, ABL2, ABRAXAS1, ACAD10, ACAP3, ACER2, ACKR3, ACMSD, ACOT11, ACOT2, ACP3, ACSL1, ACSL5, ACTC1, ACTL10, ACTL8, ACTMAP, ACTRT3, ACVR2A, ACVR2B, ADAM12, ADAM23, ADAMTS1, ADAMTS10, ADAMTS4, ADAMTS5, ADAMTS6, ADAMTS8, ADAMTSL4, ADAP1, ADAT1, ADAT2, ADCK1, ADCY7, ADGRA2, ADGRD2, ADGRF1, ADGRG1, ADGRG2, ADGRL4, ADI1, ADM2, ADNP, ADORA1, ADRA1B, ADSS1, AFG1L, AGAP2, AGAP5, AGAP9, AGBL5, AGMAT, AGPAT3, AGT, AGTRAP, AHR, AJUBA, AK4, AKR1B10, AKR1B15, AKR7A2, AKR7A3, AKTIP, ALDH16A1, ALDH1B1, ALDH3A1, ALDH3A2, ALDH3B1, ALDOA, ALG14, ALG5, ALG6, ALKBH3, ALKBH4, ALKBH6, ALKBH8, ALOXE3, ALPG, ALPI, ALPK2, ALPL, ALPP, ALS2, ALX4, AMER1, AMN1, AMOTL2, ANG, ANGPT1, ANGPTL2, ANGPTL6, ANK1, ANK3, ANKMY1, ANKRD13B, ANKRD18B, ANKRD22, ANKRD24, ANKRD26, ANKRD37, ANKRD50, ANKRD61, ANO2, ANO7, ANO9, ANP32B, ANP32E, ANTXR2, ANXA3, ANXA8, ANXA8L1, ANXA9, AOAH, AOC1, AOX1, AP1G2, AP1M2, AP3B2, AP4S1, APBB1, APELA, APH1B, APLN, APOBEC3B, APOBEC3C, APOBEC3F, APOL6, APOLD1, AQP1, AQP3, AQP7, AR, ARAP1, ARC, AREG, ARHGAP23, ARHGAP26, ARHGAP28, ARHGAP30, ARHGAP4, ARHGAP40, ARHGEF10L, ARHGEF16, ARHGEF2, ARHGEF25, ARHGEF28, ARHGEF37, ARID1B, ARID3A, ARID5B, ARK2C, ARL15, ARL4A, ARL6, ARL6IP1, ARMC2, ARMH4, ARNT2, ARPIN, ARR3, ARRDC4, ARSI, ASAH2, ASAH2B, ASB16, ASIC1, ASPDH, ASPNAT, ATAD3C, ATAD5, ATF1, ATF7IP, ATG16L2, ATG4A, ATOH8, ATP10A, ATP10D, ATP11B, ATP13A2, ATP6V0A4, ATP6V1C2, ATP8B4, ATP9A, AVIL, AVPR2, AZIN2, B3GAT3, B3GNT3, B3GNT5, B4GALNT4, B4GALT1, B4GALT2, B4GAT1, BACE2, BAG1, BAIAP2L2, BAIAP3, BATF3, BBOF1, BBX, BCAP29, BCAT1, BCL7A, BCL9L, BCOR, BDH2, BDKRB2, BDNF, BEGAIN, BEND3, BEND6, BEST1, BEST4, BEX3, BICDL1, BIRC7, BMF, BMP2K, BMP5, BMP8B, BMPER, BNC2, BNIP1, BOC, BORCS7, BRCA2, BRF2, BRICD5, BRINP1, BRIX1, BRSK1, BRSK2, BSN, BST2, BTD, BTG1, BTN3A1, BTN3A2, BTN3A3, BUB1, C10orf143, C10orf90, C10orf95, C11orf86, C13orf42, C16orf46, C17orf113, C19orf12, C1QTNF1, C1QTNF12, C1QTNF6, C1QTNF9B, C1R, C1RL, C1S, C1orf116, C1orf167, C1orf21, C1orf216, C20orf144, C2CD4C, C2orf92, C3, C3orf18, C4BPA, C4BPB, C4orf54, C5, C5AR1, C5AR2, CA11, CA12, CA9, CABCOCO1, CACNA1H, CACNA2D2, CACNB1, CADM4, CALD1, CALHM2, CALHM3, CALML6, CAMK1D, CAMK2A, CAMK2D, CAND2, CAP2, CAPG, CAPN1, CAPN11, CAPN5, CAPRIN2, CAPS, CARD16, CARD6, CARD8, CARNS1, CASKIN2, CASP1, CASP10, CASP14, CASP4, CATSPERD, CAV2, CAVIN2, CBLN3, CBR3, CBS, CBX5, CC2D2A, CCDC102A, CCDC106, CCDC107, CCDC120, CCDC126, CCDC136, CCDC148, CCDC15, CCDC191, CCDC28B, CCDC33, CCDC59, CCDC74A, CCDC87, CCDC9B, CCL28, CCM2L, CCN4, CCN5, CCNDBP1, CCR3, CCR7, CD164L2, CD177, CD27, CD36, CD74, CD82, CD83, CDA, CDAN1, CDC42BPG, CDC42EP1, CDH1, CDH3, CDH5, CDHR2, CDHR4, CDK10, CDK19, CDK5R2, CDK6, CDKAL1, CDKL1, CDKN1A, CDKN2D, CDX2, CDYL2, CEMIP, CEMIP2, CEP135, CEP164, CEP19, CEP41, CEP85L, CERS1, CERS4, CERS6, CES3, CETP, CFAP73, CFLAR, CGAS, CHAC1, CHCHD6, CHD3, CHML, CHMP1B, CHMP4C, CHMP7, CHRD, CHRM3, CHRNA5, CHRNA9, CHRND, CHST11, CHST3, CHST6, CHTF18, CIB2, CILK1, CIMAP1B, CIMAP1C, CIPC, CISH, CKAP4, CKS2, CLCF1, CLCN4, CLCN5, CLCNKA, CLCNKB, CLDN20, CLDN7, CLDN9, CLEC2B, CLGN, CLIC3, CLIC5, CLIP2, CLMB, CLMP, CLPP, CLYBL, CMTM3, CMTM6, CNGB1, CNKSR1, CNNM4, CNTLN, CNTNAP3, COA3, COA6, COA7, COIL, COL12A1, COL13A1, COL15A1, COL16A1, COL25A1, COL3A1, COL4A3, COL9A2, COL9A3, COLQ, COMMD7, COMMD8, COMT, COMTD1, COX10, COX6B2, COXFA4L2, CP, CPA4, CPED1, CPLX3, CPM, CPNE7, CPPED1, CPS1, CPT1C, CRABP2, CRACD, CRACDL, CRB1, CRB2, CREB1, CREG2, CRIP1, CRISPLD1, CRISPLD2, CROCC, CRTAC1, CRTC1, CRYAB, CRYBG1, CRYBG2, CRYGS, CSDC2, CSF1, CSF1R, CSGALNACT1, CSPG4, CSRP2, CT83, CTC1, CTDSP1, CTNNB1, CTPS2, CTSK, CTSS, CTSV, CTTNBP2, CUEDC2, CUX1, CWC27, CXCL16, CXCL8, CXXC5, CYB561, CYGB, CYP11A1, CYP1B1, CYP20A1, CYP24A1, CYP27A1, CYP27C1, CYP2U1, CYP46A1, CYP4X1, CYSLTR2, CZIB, D2HGDH, DAAM1, DACT3, DAGLA, DAND5, DAPK2, DBN1, DBNDD1, DBNDD2, DCLRE1A, DCN, DCST2, DCXR, DDN, DDR2, DDX60, DDX60L, DEGS2, DENND1B, DENND2A, DENND2B, DENND5B, DENND6A, DEPTOR, DES, DFFB, DGKE, DGKQ, DGLUCY, DHRS2, DHRS3, DHRS7B, DHRS7C, DHX35, DIO2, DIRAS1, DISC1, DISP3, DIXDC1, DKK1, DKK3, DLG2, DLG3, DLG4, DLL4, DLX1, DLX3, DMBX1, DMTF1, DMTN, DMXL2, DNAAF1, DNAAF11, DNAAF4, DNAAF5, DNAH17, DNAH2, DNAH6, DNAJC1, DNAJC12, DNAJC15, DNAJC17, DNAJC22, DNAJC6, DNAJC7, DNM3, DNMT3B, DNPH1, DOCK10, DOCK2, DOCK3, DOK3, DOK7, DOP1B, DPP3, DPP7, DPPA2, DPYSL3, DRC9, DTNA, DTWD1, DTX3L, DTX4, DUSP18, DUSP5, DUSP6, DUSP9, DZIP3, EBI3, ECEL1, ECHDC3, ECM2, EDA, EDN1, EDN2, EDNRA, EDNRB, EEF1A2, EEF1AKMT3, EFCAB5, EFCAB7, EFNA1, EFNA2, EFNB2, EFR3B, EGR1, EID3, EIF2D, EIF4E3, EIF4EBP2, ELAC1, ELAPOR1, ELAVL2, ELF3, ELF4, ELFN2, ELMO1, ELMOD3, ELOVL3, EME2, EMP2, ENC1, ENG, ENO3, ENOX1, ENTPD2, ENTPD4, ENTPD5, ENY2, EOGT, EPB41L1, EPC1, EPS8, EPSTI1, ERAP2, ERCC8, ERV3-1, ESPN, ESPNL, ETAA1, ETFDH, ETFRF1, ETNK2, ETS2, ETV4, ETV5, EVA1C, EVI5, EXOC3L4, EXOC6B, EXPH5, EYA1, F12, F2R, F2RL1, FAAH2, FABP6, FAIM, FAM107A, FAM110D, FAM124A, FAM131C, FAM13C, FAM149B1, FAM151A, FAM161B, FAM167A, FAM169A, FAM204A, FAM222A, FAM234A, FAM3C, FAM78A, FAM89B, FAP, FAR2, FAS, FAXC, FBLIM1, FBLN2, FBLN5, FBN2, FBP2, FBXL16, FBXL19, FBXO27, FBXO33, FBXO4, FBXO41, FBXO46, FBXO48, FCGR2A, FCHO1, FCN3, FERRY3, FGD3, FGF18, FGF2, FGF21, FGFBP1, FGFR1, FGFR1OP2, FGL1, FHAD1, FIBCD1, FIGN, FILIP1, FJX1, FKBP8, FLT3LG, FMN2, FMNL1, FMNL3, FMO4, FNBP1, FNDC11, FNDC4, FOLR1, FOSL2, FOXC1, FOXF2, FOXN1, FOXN4, FOXO4, FOXP2, FOXQ1, FRMD3, FRMD4B, FRMD6, FRYL, FSCN2, FSD1, FSTL1, FSTL3, FUNDC1, FUT1, FUT3, FUT5, FYCO1, FZD7, FZD9, GABPB2, GABRG2, GAL3ST1, GALNT10, GALNT12, GALNT18, GALNT6, GALNTL6, GAR1, GAREM1, GAS1, GAS2L2, GAS2L3, GAS7, GATA3, GATB, GATM, GBP1, GBP3, GCDH, GCGR, GCLC, GCLM, GDE1, GDF6, GDPD3, GEM, GFER, GGT1, GGT5, GIN1, GIPC3, GJA3, GJB2, GJB3, GJC2, GLCE, GLI1, GLI2, GLI4, GLIPR2, GLIS3, GLMN, GLP2R, GLRB, GLS, GLT8D2, GNAT3, GNAZ, GNG11, GNGT1, GOLGA6L9, GOSR1, GPAT3, GPER1, GPN1, GPNMB, GPR135, GPR141, GPR160, GPR161, GPR162, GPR3, GPR37, GPR39, GPR87, GPRC5C, GPRC5D, GPRIN1, GPRIN3, GPS2, GPSM1, GPT, GPX8, GRB10, GRB7, GREM2, GRHL2, GRID1, GRIN2C, GRIP2, GRM1, GSDMB, GSTM4, GTF2I, GTF2IRD1, GTF3C6, GVQW3, GYG2, GYPC, H1-0, H1-10, H1-2, H1-4, H1-5, H2AC11, H2AC12, H2AC13, H2AC14, H2AC17, H2AC6, H2AC8, H2BC11, H2BC12, H2BC18, H2BC21, H2BC5, H2BC9, H3C10, H3C13, H3C2, H3C7, H3C8, H4C4, H4C5, H4C8, H4C9, H6PD, HABP4, HAP1, HAS2, HAUS3, HAUS8, HAX1, HCAR2, HDAC7, HDAC9, HDGF, HDGFL3, HEATR4, HECW2, HEG1, HELZ2, HEMK2, HES2, HES6, HEXD, HEXIM1, HEXIM2, HEY1, HFE, HGF, HHIPL2, HID1, HIF1AN, HINT3, HIPK2, HIVEP3, HLCS, HLF, HMBS, HMMR, HNF4A, HOGA1, HOMER3, HOXA10, HOXA3, HOXA4, HOXA5, HOXA6, HOXB13, HOXB5, HOXB6, HOXB7, HOXB9, HOXC10, HOXC11, HOXC4, HOXC6, HOXC8, HOXC9, HOXD8, HOXD9, HPCAL4, HPD, HPN, HPSE2, HR, HRCT1, HRH1, HRK, HSBP1L1, HSD17B14, HSD3B7, HSH2D, HSP90AA1, HSPA6, HSPB1, HSPB7, HSPB8, HTR1D, HTR3A, HYCC1, HYKK, HYLS1, IDNK, IDUA, IER5, IFI16, IFI44, IFI44L, IFIH1, IFIT1, IFIT2, IFIT3, IFITM2, IFNE, IFNGR2, IFNLR1, IFRD2, IFT46, IFT88, IGF2BP1, IGFBP3, IGFBP5, IGFBP6, IGFN1, IGIP, IGSF10, IGSF9B, IKBKE, IL11, IL17RE, IL1R1, IL20RB, IL22RA1, IL27RA, IL7R, INAVA, INCA1, INHA, INHBC, INHBE, INMT, INPP4A, INPP5F, INPP5J, INPPL1, INSL4, INTS12, INTS15, INTS7, INTS8, INTU, IPO8, IQCK, IQCN, IQGAP2, IRAK1BP1, IRAK3, IRF7, IRS1, IRX3, ISLR, ISYNA1, ITFG2, ITGA2B, ITGB8, ITGBL1, ITPKB, IZUMO4, JADE2, JAZF1, JDP2, JOSD2, JPH2, KANK1, KANK4, KANSL3, KBTBD8, KCNE5, KCNG2, KCNH2, KCNIP3, KCNJ12, KCNK15, KCNK3, KCNK4, KCNMA1, KCNN1, KCNN4, KCNQ1, KCNQ4, KCTD14, KCTD15, KDM1B, KDM7A, KHDRBS3, KIAA0040, KIAA0319, KIAA0319L, KIAA0513, KIAA0825, KIAA1958, KIF18A, KIF3A, KLB, KLF15, KLF9, KLHDC7B, KLHDC8B, KLHL12, KLHL13, KLHL23, KLHL24, KLHL28, KLHL30, KLHL35, KLHL38, KLHL41, KLK1, KNDC1, KNL1, KRCC1, KREMEN2, KRR1, KRT10, KRT15, KRT16, KRT17, KRT4, KRT7, KRT80, KRT81, KRT86, KYAT3, KYNU, L3MBTL2, L3MBTL3, LACC1, LAMB3, LARGE2, LARS2, LBX2, LCA5, LCA5L, LCLAT1, LCMT2, LCTL, LDAF1, LDB3, LDLRAD1, LDLRAD4, LGALSL, LGI3, LGSN, LHX4, LHX6, LHX9, LIF, LIFR, LIMS2, LIN9, LINGO3, LIPT2, LMAN1L, LMO1, LMO2, LMO3, LMO7, LMTK1, LNX1, LONRF2, LOX, LPAR1, LPAR5, LPIN3, LPXN, LRATD2, LRCH4, LRFN1, LRFN4, LRG1, LRMDA, LRP1, LRP3, LRRC10B, LRRC3, LRRC41, LRRC4B, LRRC61, LRRC73, LRRN2, LRTM3, LRWD1, LSAMP, LSM5, LTA4H, LTBP2, LTBP3, LTBR, LUC7L, LVRN, LY6D, LY6K, LYPD3, LYRM9, LYSMD1, LYSMD2, LZTS2, LZTS3, MAB21L3, MAB21L4, MAGEH1, MAGOHB, MAIP1, MAK, MAMDC2, MAML3, MAMLD1, MAN1A1, MAN1A2, MAN1C1, MANEAL, MAOA, MAOB, MAP1A, MAP1B, MAP2, MAP4K2, MAP7, MAPK11, MAPK3, MAPK4, MAPK8IP2, MAPKAPK3, MAPRE2, MAPRE3, MARCKS, MARCOL, MASP1, MAST2, MATK, MB, MBNL3, MCAM, MCC, MCF2L, MCIDAS, MCL1, MCM5, MCPH1, MCRIP1, MDFIC, ME3, MED19, MED24, MEIOC, MELTF, MEOX1, MESP1, MESP2, MEST, METAP1D, METTL18, METTL25, METTL25B, METTL4, MEX3A, MFAP4, MFAP5, MFSD11, MGAT4A, MGAT5B, MGLL, MGST2, MICA, MICALL1, MICALL2, MICU2, MINAR1, MINDY1, MISP, MIX23, MKNK1, MKS1, MKX, MLKL, MMACHC, MME, MMP19, MMP24, MMP7, MMRN2, MN1, MOB3B, MOCOS, MOCS2, MORC1, MORC2, MORC3, MORN4, MOV10L1, MPHOSPH9, MPP1, MPP2, MPZL2, MPZL3, MR1, MRAS, MRGPRF, MRO, MRPL11, MRPL15, MRPL23, MRPL24, MRPL28, MRPL3, MRPS15, MSI2, MSRB3, MSS51, MT1F, MT2A, MTA3, MTARC1, MTBP, MTMR11, MUC1, MUC13, MUC16, MX1, MXD1, MYBL1, MYCBP2, MYD88, MYH1, MYH4, MYL6B, MYLK, MYLK3, MYO1G, MYO7A, MYO9A, MYOM3, MYT1L, N4BP3, NABP1, NABP2, NACAD, NACC2, NAGK, NAGPA, NALCN, NANOS1, NAT14, NAV1, NAV2, NAV3, NBPF11, NCALD, NCAPH, NCCRP1, NCF2, NCKAP5, NCS1, NDRG2, NDST1, NDUFA9, NDUFC1, NEIL3, NEK3, NEK6, NELFCD, NEO1, NES, NEXN, NFAT5, NFATC1, NFATC2, NFE2, NFE2L3, NFIC, NFKBIE, NFKBIZ, NGEF, NGFR, NGLY1, NHLRC1, NHSL2, NHSL3, NICN1, NKAIN4, NKX2-1, NLGN3, NLRP1, NLRX1, NME4, NME6, NMNAT2, NMT2, NNMT, NOTUM, NPEPL1, NPR1, NPR3, NPTXR, NPY4R, NPY4R2, NQO1, NR1H3, NR1I3, NR4A3, NRG4, NRIP2, NRP1, NSMAF, NSMCE1, NT5DC2, NT5DC3, NT5E, NTN1, NTN4, NTRK2, NTS, NUDT15, NUDT3, NUDT6, NUDT7, NUPR1, NWD1, NXPH3, NYAP1, NYAP2, NYNRIN, OAS3, OASL, OBSL1, OCIAD2, ODAD2, ODF2, OLFML1, OLFML2A, OLR1, OPRK1, OSBPL5, OSGIN1, OSTM1, OTOF, OTOGL, OTX1, P2RX5, P2RY6, P4HA1, PACSIN1, PAG1, PAGE2B, PALLD, PALM, PALM2AKAP2, PALMD, PANX2, PAPPA, PAQR3, PARP10, PARP14, PARP2, PARP3, PARP4, PARP9, PAXBP1, PCARE, PCDH9, PCDHA11, PCDHGA10, PCDHGA12, PCDHGA6, PCDHGB2, PCDHGC3, PCLO, PCOLCE2, PCSK1, PDE11A, PDE1A, PDE3A, PDE8B, PDGFB, PDGFRB, PDK2, PDLIM2, PDLIM4, PDZD2, PDZK1, PDZK1IP1, PEAK3, PEAR1, PEMT, PER2, PER3, PEX12, PEX39, PFAS, PFDN1, PHF19, PHF2, PHF23, PHF7, PHLDA1, PHLDA3, PHOSPHO1, PHYHIP, PI3, PIERCE1, PIERCE2, PIGB, PIGC, PIGF, PIGH, PIGX, PILRB, PIP5KL1, PITPNM2, PITPNM3, PITRM1, PITX1, PITX3, PIWIL2, PJVK, PKD1L2, PKD2, PKD2L2, PKDCC, PKIG, PKN3, PKP3, PLA2G3, PLA2G4B, PLA2G4C, PLA2G4D, PLAAT2, PLAC8, PLCB1, PLCB2, PLD6, PLEKHA2, PLEKHA4, PLEKHA7, PLEKHA8, PLEKHF1, PLEKHG1, PLEKHG4, PLEKHG5, PLEKHG6, PLIN2, PLIN4, PLIN5, PLK3, PLPP2, PLPP3, PLPP7, PLPPR3, PLXDC2, PLXNA3, PLXNB1, PLXNB3, PNMA1, PNMA2, PNPLA2, PNPLA8, POC5, POLE4, POLG, POLN, POLR2J3, PON1, PON2, POU2AF2, POU2AF3, POU6F1, PP2D1, PPAN, PPDPFL, PPEF1, PPFIA4, PPFIBP2, PPIL1, PPP1R12C, PPP1R13B, PPP1R21, PPP1R26, PPP1R3C, PPP1R3G, PPP1R9A, PPP3CB, PPP4R1, PRAF2, PRDM1, PRDM10, PRDM11, PRDM6, PRKCH, PRKG1, PRMT2, PROM1, PROSER2, PRPH, PRR12, PRR15, PRR15L, PRR22, PRR5L, PRRG2, PRRG4, PRRT4, PRRX2, PRSS21, PRSS23, PRSS36, PRSS56, PRSS8, PRTFDC1, PRXL2A, PSCA, PSD4, PSG4, PSG5, PSMB10, PSTPIP2, PTCHD4, PTGES, PTGES3L, PTGFRN, PTGS1, PTH1R, PTP4A1, PTPA, PTPN2, PTPN23, PTPRA, PTPRE, PTPRH, PTPRR, PWWP2B, PXDC1, PXYLP1, PYCR1, PYGO1, PZP, QPRT, QRSL1, QTMAN, QTRT1, RAB11FIP3, RAB17, RAB27A, RAB37, RAB3IL1, RAB3IP, RAB42, RABGEF1, RABIF, RAC3, RAD21, RAD51D, RAD9B, RAET1E, RAET1G, RAI1, RAI14, RALGAPA1, RALGPS1, RAP1GAP, RAPGEF4, RARG, RARRES2, RASD2, RASGEF1A, RASGRP2, RASL10B, RASSF7, RASSF9, RBM14, RBM24, RBM26, RBM47, RBM6, RBMS3, RBMX, RBP1, RBP2, RBPMS, RBPMS2, RCC1L, RCHY1, RCN1, RCOR2, RDH10, RDH5, REEP2, RELL1, RETREG1, RETREG3, RFESD, RFPL1, RFTN1, RGCC, RGL1, RGS17, RGS19, RGS9BP, RHBDL2, RHCE, RHOB, RHOBTB1, RHOV, RIGI, RIMS2, RIN2, RIN3, RIPK1, RNASEH2C, RNF103-CHMP3, RNF112, RNF125, RNF141, RNF144B, RNF150, RNF157, RNF182, RNF208, RNF214, RNF217, RNF43, ROM1, ROR2, RORA, RORC, RPAP3, RPGR, RPH3AL, RPP40, RPRM, RPS6KA2, RPS6KA5, RPS6KL1, RPTOR, RREB1, RSPO3, RSRP1, RTL5, RTL6, RTN4IP1, RTN4R, RTN4RL2, RTP2, RUFY1, RUMY4, RUNX3, RWDD3, RYR2, S100A14, S100A16, S100A2, S100A3, S100A8, S100P, S1PR2, S1PR4, S1PR5, SACK1A, SACK1F, SALL4, SAMD10, SAMD11, SAMD9, SAMHD1, SAT1, SAYSD1, SBK1, SCAMP2, SCAMP5, SCARA3, SCARA5, SCGB3A2, SCIN, SCMH1, SCML2, SCN1A, SCN1B, SCN2B, SCN4B, SCNN1A, SCNN1D, SCOC, SCRN2, SCUBE1, SCX, SDC3, SDCBP2, SDK2, SDR16C5, SEC14L4, SELENON, SELPLG, SEMA3A, SEMA3B, SEMA4C, SEMA4F, SEMA6B, SEMA6D, SENP1, SEPTIN8, SERINC5, SERPINB3, SERPINB4, SERPINB5, SERPINE2, SERPING1, SERPINH1, SERPINI1, SERTAD1, SETBP1, SFXN4, SGCE, SGK1, SGO2, SGPP2, SH2D5, SH2D6, SH3PXD2A, SH3RF2, SH3TC1, SH3TC2, SH3YL1, SHFL, SHISAL1, SHLD1, SHLD3, SHOC1, SHROOM3, SIGLEC1, SIRAL1, SIRPA, SIRT4, SIX1, SLC11A1, SLC12A2, SLC12A3, SLC12A8, SLC13A4, SLC16A14, SLC16A2, SLC16A6, SLC17A7, SLC1A1, SLC22A15, SLC22A3, SLC25A27, SLC25A43, SLC26A4, SLC26A5, SLC27A2, SLC2A5, SLC30A3, SLC35A1, SLC35A5, SLC35C1, SLC37A1, SLC38A5, SLC38A7, SLC39A10, SLC41A2, SLC43A1, SLC44A3, SLC46A3, SLC49A3, SLC4A3, SLC4A8, SLC60A2, SLC6A9, SLC7A8, SLC9A1, SLF2, SLFN5, SLIT2, SLITRK2, SLX4, SMAD1, SMAGP, SMARCA1, SMARCAL1, SMC4, SMIM14, SMIM2, SMIM29, SMIM3, SMTN, SMYD5, SNAP25, SNCG, SNTB1, SNUPN, SNX29, SOCS1, SOCS2, SOCS7, SOHLH2, SORBS1, SORBS2, SORBS3, SORCS2, SORL1, SOX18, SOX2, SOX4, SP100, SP4, SP8, SPAAR, SPART, SPATA17, SPATA20, SPATA46, SPEG, SPINK13, SPINK4, SPINK5, SPINK6, SPINT1, SPNS2, SPRED3, SPRYD3, SPRYD4, SPTB, SPTBN2, SPTBN4, SPX, SRC, SREK1IP1, SRPK3, SRRM3, SRRM4, SRSF8, SRXN1, SSTR1, ST14, ST6GAL1, STAC2, STAG2, STAM2, STARD10, STAT1, STAT5A, STAT6, STC2, STIM2, STIMATE, STING1, STK11, STK17B, STMN3, STON1, STOX1, STRA6, STX12, STX1B, STXBP2, STXBP3, SUCNR1, SULT1A1, SULT2B1, SUSD1, SUSD2, SUV39H1, SV2B, SVEP1, SVOPL, SYDE1, SYNC, SYNE1, SYNGR3, SYNPO, SYNPO2, SYT12, SYT13, SYT17, SYT4, SYTL2, SYTL3, SYTL5, TACO1, TANGO6, TAPBPL, TARS3, TATDN3, TBC1D10C, TBC1D12, TBC1D30, TBC1D7, TBC1D8, TBCCD1, TBKBP1, TBL1XR1, TBX1, TBX18, TBXAS1, TCERG1, TCF25, TCIM, TECPR2, TENM2, TENT5B, TENT5C, TEP1, TERF2IP, TESMIN, TET1, TET3, TEX14, TEX15, TEX30, TEX36, TEX52, TFAP4, TFEB, TFPI, TFPI2, TFR2, TGFB1I1, TGFB2, TGFB3, TGFBR3L, TGFBRAP1, TGIF2, TGM2, THADA, THAP8, THBS2, THEM5, THRA, TIAM1, TICAM1, TIGD1, TIGD3, TIMCC, TIMELESS, TIMM21, TIPARP, TJP3, TLCD3A, TLE2, TLE5, TLE6, TLL1, TLL2, TLR4, TLR6, TLX3, TM4SF19, TMC5, TMCO4, TMEM100, TMEM101, TMEM116, TMEM117, TMEM121, TMEM126A, TMEM130, TMEM131, TMEM132B, TMEM139, TMEM144, TMEM145, TMEM170A, TMEM175, TMEM178A, TMEM179B, TMEM184A, TMEM218, TMEM234, TMEM25, TMEM26, TMEM267, TMEM268, TMEM38B, TMEM45A, TMEM52B, TMEM54, TMEM59L, TMEM62, TMEM9, TMEM91, TMEM92, TMEM94, TMOD2, TMPRSS3, TMTC2, TMUB1, TNC, TNFAIP2, TNFAIP3, TNFRSF10C, TNFRSF11B, TNFRSF25, TNFSF10, TNFSF13, TNNC1, TNNT1, TNS1, TNS2, TNS3, TNS4, TOGARAM2, TOM1L2, TOMM40L, TOP1, TOR1B, TOR4A, TP53I11, TP53INP2, TP63, TP73, TPD52L1, TPPP, TPRG1, TRABD2A, TRABD2B, TRAF3IP2, TRAF5, TRAF6, TRAPPC3L, TRAPPC9, TREM1, TRIB3, TRIM14, TRIM36, TRIM46, TRIM54, TRIM62, TRIM66, TRIML2, TRIP6, TRPA1, TRPC1, TRPM2, TRPM3, TRPV2, TRPV4, TSC22D2, TSC22D3, TSG101, TSHZ2, TSLIG3C, TSPAN1, TSPAN10, TSPAN11, TSPAN12, TSSC4, TSTD3P, TTC12, TTC13, TTC16, TTC39A, TTC39C, TTC9, TTLL1, TUBA3D, TUBA4A, TUBB1, TUBB3, TUBB4A, TUBB4B, TUBG2, TUBGCP5, TUFT1, TXNDC15, TXNIP, TXNRD1, TXNRD2, TXNRD3, TYMP, TYRO3, TYRP1, TYW1B, TYW3, UACA, UBA7, UBE2D4, UBE2E1, UBR3, UBXN11, UBXN8, UFC1, ULK2, UNC13B, UNC13D, UNC80, UQCC3, URGCP, UROD, USF2, USH1C, USP11, USP2, USP21, USP43, USP45, USP46, USP53, USP6, UTP14C, UVSSA, UXS1, VAMP8, VASH1, VAV3, VDR, VEGFA, VEGFB, VGF, VGLL3, VIPR2, VIT, VPS35L, VPS8, VRTN, VSIG10, VSIG10L2, VWA5A, VWA5B2, WASHC4, WDR26, WDR31, WDR47, WDR7, WDR72, WDR86, WDR97, WFDC3, WFIKKN1, WNT10B, WNT11, WNT16, WNT5A, WNT6, WNT7B, WSB2, WTIP, WWC3, YPEL1, ZBED3, ZBTB16, ZBTB2, ZBTB3, ZBTB38, ZBTB39, ZBTB47, ZBTB7B, ZBTB8A, ZC3H10, ZC3H12B, ZC3H7B, ZCCHC3, ZDHHC11B, ZEB2, ZFAND4, ZFP36, ZFP37, ZFP64, ZFX, ZFYVE1, ZFYVE28, ZG16, ZHX2, ZIC5, ZKSCAN2, ZMYM1, ZMYND8, ZNF112, ZNF114, ZNF117, ZNF169, ZNF18, ZNF184, ZNF219, ZNF274, ZNF28, ZNF280C, ZNF282, ZNF300, ZNF333, ZNF358, ZNF362, ZNF441, ZNF444, ZNF445, ZNF449, ZNF467, ZNF469, ZNF483, ZNF497, ZNF503, ZNF507, ZNF517, ZNF521, ZNF524, ZNF532, ZNF573, ZNF579, ZNF580, ZNF584, ZNF600, ZNF605, ZNF608, ZNF618, ZNF629, ZNF678, ZNF688, ZNF689, ZNF692, ZNF70, ZNF747, ZNF75A, ZNF777, ZNF782, ZNF799, ZNF827, ZNF830, ZNF831, ZNF837, ZNF839, ZNF843, ZNF860, ZNF862, ZNF883, ZNF888, ZNRF2, ZP3, ZXDC
